Paper: PMC4670209
Source: Rummagene, which extracts columns of genes from supplementary tables. Genes are given as human symbols even where the study used another organism, and not in the table's order.

Column: pone.0143588.s006.xlsx-Table_B-Table_B_Pan-cardiovascular_panel_genes
Caption: Table A in **S2 File**  Includes 3 tables. Table A. Pacemaker samples distribution of NGS variants. Table B. Pan-cardiovascular panel genes. Table C. HaloPlex custom target regions.(XLSX)  Click here for additional data file
Genes (244): KCNJ8, NUP155, BRAF, CAV3, TGFBR1, TAB2, SCN4B, HAND2, CRYAB, CREBBP, SCN5A, LRP6, FKTN, GATA6, GAA, KCNH2, TMEM70, DSG2, TMPO, TBX2, JPH2, DES, NDUFS7, CITED2, PBX3, TXNRD2, MRPL3, CASQ2, GJA5, ABCA1, GATAD1, FLNA, LDLR, GATA4, KLF10, SURF1, MEF2A, PDLIM3, MEIS2, CACNA1C, MYOM1, TBX5, COL5A1, FOXC1, ACADVL, AGK, PSEN2, TNNC1, GYG1, HRAS, CTF1, MYH11, KCNE3, MYL2, FOXH1, NODAL, ADAMTS2, PCSK9, GJA1, DOLK, ELN, PNPLA2, TGFBR2, TNXB, FHL1, CHD7, COX15, COL5A2, FOXC2, ACAD8, CTNNA3, ATP6V0A2, FBN1, TCAP, TNNT2, SHOC2, NPPA, MTO1, CRIPTO, CAV1, ACVR1, NRAS, SCN2B, MYOZ2, SMAD9, GPD1L, NFATC1, NOTCH1, KCNQ1, TBX1, ANKRD1, MYLK2, RANGRF, DSC2, GBE1, CAVIN4, KCNA5, MIB1, FHL2, FBN2, AKAP9, GLA, IRX4, APOB, AARS2, DAAM1, ZIC3, MED13L, SMAD4, SYNE1, MAP2K2, ZNF423, ABCC9, EFEMP2, PTPN11, CALM1, ACADM, MED12, NKX2-5, PKNOX1, ANK2, SLC25A20, TPM1, ADAMTS10, RBM20, APOA1, GATA5, MYH7, RAF1, BAG3, TRDN, FOXL1, ACADL, JAG1, PSEN1, MYLK, BMPR1A, GYS1, ADAMTSL2, DNAJC19, FXN, EP300, SLC22A5, SNTA1, EMD, CACNB2, LAMA4, EYA4, KCNE2, SLC39A13, HAND1, PKP2, NDUFV2, EFTUD2, CLIC2, SLC25A4, MAP2K1, ACVRL1, CHRM2, PRKAG2, TBX20, JUP, COL1A2, UGDH, GDF1, MYL3, LEFTY2, COL1A1, PBX4, MYBPC3, ACTN2, APOC3, HADHB, CRELD1, XK, KCND3, SLC2A10, TNNI3, CRKL, ATP7A, ENG, MYPN, AGL, SOS1, PLN, CFC1, CACNA1D, CBL, CPT2, CACNA2D1, INVS, PPARG, PLOD1, TTR, LTBP2, CACNA1B, ACTC1, NEBL, LDB3, HCN4, MYOCD, SMAD6, CSRP3, KCNJ5, SMAD2, SMAD3, LPL, KCNJ2, LAMP2, GBA1, KRAS, ALMS1, SCO2, TTN, TGFB2, PIGL, COL3A1, ILK, NDUFAF1, TRIM63, UFD1, HADHA, BMPR2, TRPM4, ACTA2, MYH6, DTNA, NOTCH2, SCN1B, KCNE1, SDHA, ACVR2B, SGCD, TMEM43, RYR2, KCNE5, VCL, MLYCD, FBLN5, CETP, DSP, SCN3B, NEXN, LMNA

Column: pone.0143588.s006.xlsx-Table_C-Unnamed_3
Genes (243): ACVR2B, TPM1, SCN1B, NUP155, PLOD1, TGFBR2, ILK, GDF1, MYOZ2, PRKAG2, ATP7A, KCNE3, GPD1L, SMAD4, EP300, MYOCD, SNTA1, GBA1, NDUFV2, MEF2A, TBX2, CACNA1C, EMD, MTO1, MIB1, PPARG, COL1A1, BMPR1A, BMPR2, SCN4B, ELN, AARS2, HCN4, CRELD1, KCNJ5, INVS, GATAD1, CTF1, TNNI3, MED12, ABCA1, DAAM1, CRKL, JPH2, CITED2, SMAD6, CBL, XK, SCO2, HRAS, SYNE1, KCNH2, SURF1, ACADM, COX15, PIGL, LTBP2, PBX3, MYLK2, TRPM4, HADHA, RBM20, CASQ2, ZIC3, MYL2, NOTCH1, KRAS, CRIPTO, KCNJ8, BAG3, KCNQ1, CTNNA3, CETP, HADHB, SMAD2, CRYAB, GYS1, ABCC9, COL1A2, MYH11, EFEMP2, FOXH1, DNAJC19, NFATC1, COL3A1, TTR, FBN2, ACTA2, MYL3, DSC2, SCN5A, ACAD8, ADAMTS2, TXNRD2, MYH7, CLIC2, LRP6, APOA1, UFD1, HAND2, TNNC1, LAMP2, SLC25A20, FOXL1, BRAF, FKTN, RAF1, NKX2-5, TRDN, JAG1, TMEM43, TBX20, ACVRL1, LEFTY2, KCND3, ACADVL, EYA4, TRIM63, IRX4, TBX1, NDUFAF1, SOS1, DTNA, MYPN, LMNA, CAV1, MAP2K2, RANGRF, AKAP9, MYBPC3, DES, TMPO, FLNA, MED13L, LDLR, MYLK, SLC25A4, CHD7, CFC1, VCL, GLA, ACADL, SGCD, ALMS1, KCNE1, GBE1, PBX4, CPT2, ZNF423, ANK2, TCAP, SHOC2, DSG2, SLC22A5, ACTC1, ADAMTSL2, TGFB2, PKP2, MYH6, LAMA4, NPPA, CAVIN4, FHL1, ACVR1, DOLK, ANKRD1, CREBBP, ACTN2, SMAD3, DSP, KCNJ2, CACNA1D, AGL, KLF10, ATP6V0A2, UGDH, TNNT2, CHRM2, SLC2A10, TMEM70, KCNE5, MLYCD, LPL, PDLIM3, CSRP3, EFTUD2, MEIS2, ENG, GJA5, FHL2, CACNB2, SDHA, MYOM1, FBN1, FBLN5, TNXB, GAA, FOXC2, COA5, CALM1, SLC39A13, NODAL, LDB3, RYR2, NRAS, MRPL3, MAP2K1, SMAD9, NDUFS7, HAND1, SCN3B, PNPLA2, GJA1, TAB2, KCNA5, TTN, FOXC1, PLN, ADAMTS10, SCN2B, AGK, GATA6, COL5A1, APOC3, CAV3, TBX5, PTPN11, TGFBR1, NOTCH2, COL5A2, NEXN, GATA4, GYG1, PCSK9, PKNOX1, GATA5, CACNA1B, FXN, KCNE2, JUP, NEBL, APOB, CACNA2D1

Column: pone.0143588.s005.docx-3-Gene
Caption: criteria for patients not submitted for genetic analysis are listed in Table A in **S1 File**  Includes supplemental patient data; supplemental materials, methods, and patient selection methodology; supplemental results; supplement references, and 12 tables. Table A. Exclusion criteria for genetic testing in patients with a first degree relative with a pacemaker. Table B. HaloPlex NGS depth of coverage for Coriell and pacemaker samples. Table C. Selected HGMD and nonHGMD VUSs in pacemaker patients. Table D. Pacemaker variants filtering analysis and classification (number of variants). Table E. HGMD variants with disease association in pacemaker patients. Table F. Major co-morbidities at the time of pacemaker implantation in patients with ICCD or SSS without structural heart disease. Table G. Variant annotation file description. Table H. HGMD initial variant classification. Table I. Primers for Sanger/Big Dye variant confirmation. Table J. HaloPlex intra-run performance. Table K. Overall Performance of SNP variant calling in genotype known Coriell samples. Table L. Selective analyses of SNP performance in Coriell samples.(DOCX)  Click here for additional data file
Genes (22): GLA, CACNB2, LDB3, ALMS1, SCN5A, COL3A1, SHOC2, ABCA1, TRPM4, APOB, ACADL, MIB1, TRIM63, ABCC9, AGL, COL1A2, CALM1, TRDN, KCNH2, MYH7, DSG2, MEF2A

Column: pone.0143588.s005.docx-9-GENE
Genes (61): AGL, FBN1, MYOCD, NDUFS7, CACNA1B, NKX2-5, CACNB2, DSG2, RYR2, VCL, MEF2A, COL5A2, LDB3, CAVIN4, SCN5A, FLNA, CRELD1, ACADL, CPT2, SYNE1, FOXH1, SHOC2, MYH6, FKTN, DSP, FOXL1, ALMS1, CETP, MYBPC3, CTNNA3, HADHA, JUP, CHD7, TRDN, ANK2, PLOD1, DSC2, TRIM63, ADAMTS2, SGCD, CREBBP, APOB, KCNH2, SCN1B, LDLR, TTN, GAA, NOTCH1, TRPM4, PBX3, COL3A1, ENG, ABCC9, KCNE5, PIGL, MIB1, NOTCH2, EYA4, GLA, GATA4, TCAP

Column: pone.0143588.s005.docx-11-GENE
Genes (21): CALM1, LDB3, NPPA, NODAL, TRPM4, ACADVL, ACADM, LPL, RYR2, APOB, KCNH2, MLYCD, PCSK9, ANK2, COL1A2, ABCC9, SCN5A, TRIM63, CACNB2, NKX2-5, CPT2
